Paper: PMC10584721
Source: Rummagene, which extracts columns of genes from supplementary tables. Genes are given as human symbols even where the study used another organism, and not in the table's order.

Column: 10555_2023_Article_10127.nxml--Target_s
Caption: as biomarkers for diagnostic, prognostics and therapeutic importance, using both tissue and liquid biopsies [2**1**]  Overview of oncogenic and tumor suppressor miRNAs in PDACPDCD4, TIMP3, PTENTP53INP1, SOCS1TFAP2CTIP30KLF6BOKRBL2, Bim, beclin-1ATMRRM2Bcl2, Notch 1/2TRAF6FOXD1FynROCK1
Genes (9): BOK ATM FOXD1 TRAF6 KLF6 TFAP2C HTATIP2 RRM2 ROCK1
